Paper: PMC4630209
Gene lists read by software from the paper's tables and supplementary files (Rummagene). Names were converted to human gene symbols, whatever the organism studied; row order is not kept.

Column: v1.xml-Table_1-Knockout
Genes (19): SPHK2, LAT, LCP2, LYN, BTK, DOK1, GAB2, HCK, PTEN, SYK, FYN, INPP5D, ITK, GRAP2, VAV1, LAT2, STIM1, SPHK1, PTPN6
